Gene lists read by software from the paper's tables and supplementary files (Rummagene). Names were converted to human gene symbols, whatever the organism studied; row order is not kept.

Genes (7): AGO2, DICER1, IVL, KRT1, KRT14, PCNA, UBC
Column: 1471-2164-14-184-S5.docx-0-Gene
Caption: Contaminating DNA was removed from **5**  Additional file 5Primers Table. Primers specificity was assayed by PrimerBLAST or Primer3. Primers were designed to amplify all mRNA variants if exist. Primers were purified by SePOP  Click here for file

Genes (79): ABCC1, AHRR, AKAP13, AKAP5, ASB1, ATCAY, ATP11A, BTBD9, CASKIN1, CASZ1, CDKN2B, CDR2L, CLN8, CNR1, CXCL9, CYLD, DCAF10, DSTYK, EGR3, FBXL16, FBXW2, FZD5, GABBR2, HDAC4, HIC2, HIF1AN, HSPA12A, ICA1L, IYD, KBTBD11, KCTD15, KIF16B, LDB3, LIMCH1, LONRF2, LRRC8A, MAFG, METTL8, MGAT3, MKNK2, MMP19, MUL1, NDST1, NECTIN1, NSD2, PCDHGA11, PI4K2A, PPARA, PPM1F, PPTC7, PTGER3, RAB11FIP5, RAB7A, RAPGEF1, RASA3, RBFOX2, RBM33, RPS6KA3, RUNX1, S100A7A, S1PR3, SLC36A1, SLC4A4, SPTB, SPTLC2, ST3GAL2, SYT11, TAF5L, TAFA5, TAP2, TNFAIP1, TRIM62, TULP4, UNC119B, VEGFA, XKR4, YPEL1, ZNF280B, ZNF557
Column: 1471-2164-14-184-S4.xls-Common_targets-AAK1
Caption: Over-expression of individual miRNAs had no effect on cell survival (except for miR-331-3p at **4**)  Additional file 4List of the predicted targets for the microRNAs miR-191-5p, miR200b-3p and miR-331-3p and list of the targets in common between these 3 miRNAs  Click here for file

Genes (1383): AAK1, ABCA3, ABCA4, ABCC1, ABCD1, ABHD2, ABHD6, ABHD8, ABLIM3, ACBD4, ACO1, ACOT11, ACSF3, ACTB, ACTN2, ACTRT3, ADAMTS17, ADAP1, ADAP2, ADAR, ADARB1, ADCY1, ADCY7, ADD1, ADGRE2, ADORA2A, ADRA1B, ADRA2C, ADRB1, AEN, AGAP1, AGAP3, AGFG2, AGPAT3, AGPAT4, AGT, AHRR, AIPL1, AK1, AKAP13, AKAP5, AKIRIN1, AKR1E2, ALDH16A1, ALDH18A1, ALDH1A3, ALKBH6, ALOX15B, ALPI, AMACR, AMOT, AMOTL2, ANAPC16, ANGPT2, ANK1, ANKRD12, ANKRD22, ANO7, ANXA13, AP1B1, APBA2, APBB1IP, APBB2, APC2, APOE, AQP2, ARCN1, ARF1, ARFGAP1, ARFRP1, ARG2, ARHGAP1, ARHGAP15, ARHGAP18, ARHGAP35, ARL16, ARL4C, ARL4D, ARRDC2, ARX, ASAP2, ASB1, ASB13, ASPHD2, ASPRV1, ATCAY, ATF3, ATG13, ATG14, ATM, ATN1, ATP11A, ATP2A2, ATP2B3, ATP4B, ATP6V0C, ATP6V1C2, ATP9A, ATPAF1, B3GLCT, BAAT, BAG1, BARHL1, BARX1, BBS9, BCHE, BCKDHA, BCL2L15, BCL6B, BCL7A, BCR, BFSP2, BGN, BICD2, BID, BIRC5, BMP8A, BMP8B, BMPR1A, BPHL, BRD3, BRF1, BSN, BTBD7, BTBD9, C10orf62, C15orf40, C19orf44, C1QTNF4, C1RL, C1orf116, C2orf15, C6orf89, C7, CA12, CABLES1, CACFD1, CACNA1A, CACNA1D, CACNA1I, CACNA2D1, CACNA2D2, CACNB2, CACNB3, CALCOCO2, CALHM2, CALML3, CAMTA1, CAPZB, CARD10, CARD11, CARD9, CASKIN1, CASZ1, CBFA2T2, CBLN3, CBS, CBX2, CBX5, CCDC170, CCDC185, CCDC25, CCDC6, CCDC85B, CCDC9, CCDC97, CCM2, CCM2L, CCND2, CCNF, CCNY, CCR9, CD109, CD209, CD247, CD28, CD5, CD82, CD96, CDC25B, CDC42BPA, CDC42EP4, CDC50B, CDHR5, CDIP1, CDKN2B, CDR2L, CEBPD, CEBPG, CELF6, CEND1, CENPB, CENPM, CERK, CES3, CFAP107, CFAP161, CFAP206, CFAP263, CHAF1A, CHD6, CHD7, CHID1, CHL1, CHLSN, CHMP4B, CHRM5, CHRNA4, CHST13, CHST3, CHST5, CHST6, CIAO1, CIAO3, CIDEC, CILK1, CISH, CITED4, CKAP4, CKLF, CLCN6, CLCN7, CLDN4, CLDN5, CLEC16A, CLN5, CLN6, CLN8, CLPS, CLYBL, CNGB1, CNN3, CNPY1, CNR1, CNRIP1, CNTN2, COBL, COL12A1, COL17A1, COL26A1, COL2A1, COL6A1, COMT, CORO1B, CORO2A, COX19, COXFA4L2, CPLX1, CPLX2, CPTP, CRAMP1, CREB1, CREB3L3, CREBBP, CRELD1, CRYAA, CSF1, CSNK2A2, CTC1, CTIF, CTNS, CTSB, CTSH, CTSZ, CUL4A, CUX1, CWF19L1, CWF19L2, CX3CL1, CXCL9, CXCR6, CYB5A, CYBC1, CYGB, CYLD, CYP11B1, CYP26B1, CYP2A6, CYP2W1, CYTH1, CYTH3, CZIB, DAB1, DAPK2, DAPK3, DBT, DCAF10, DCAF12L1, DCAF16, DCAF4, DCANP1, DCLK1, DDA1, DDN, DDX1, DDX21, DDX46, DEGS2, DEK, DENND3, DERL1, DESI2, DFFA, DGAT1, DGCR2, DGKQ, DHFR2, DHX30, DIABLO, DICER1, DIDO1, DIO3, DIP2A, DLG3, DLGAP2, DMAC1, DMAC2L, DMBT1, DMRTA2, DMXL2, DNAAF5, DNAJB13, DNAJB2, DNAJB6, DNAJC3, DNM2, DOHH, DOK6, DPH3, DPY19L4, DPYSL4, DPYSL5, DRD2, DSG3, DST, DSTYK, DTX2, DUSP19, DUSP7, DUSP9, DVL3, DZIP1, EBI3, EDA, EDC3, EDN3, EEF2K, EEPD1, EFHD2, EFNA5, EGR3, EGR4, EIF3A, EIF3B, ELF3, ELMOD1, EN1, ENPP5, ENTPD3, ENTR1, EP400, EPB41L2, EPB41L3, EPB41L5, EPN3, ERMP1, ERVFRD-1, ESRRA, ETF1, ETV5, ETV6, EVI5L, EXOC2, EXOC3L4, EXOC5, EXTL3, EYA1, F11R, F12, FAAP20, FAIM2, FAM131B, FAM20A, FAM222A, FAM234B, FAM76B, FAM90A1, FAM9C, FANCD2, FANCF, FBLN2, FBXL16, FBXL18, FBXL19, FBXL8, FBXO31, FBXO41, FBXW2, FCGR3B, FCRL1, FGF1, FGFR1, FGFRL1, FHIP2A, FHIP2B, FHOD3, FIBCD1, FIG4, FKBP6, FLT4, FMNL1, FN3KRP, FNBP1, FNDC9, FOSL2, FOXK2, FOXL1, FOXL2, FOXN1, FOXN4, FRMD4B, FRMD8, FURIN, FXYD2, FYRD1, FZD1, FZD5, GAB4, GABBR2, GABRE, GALNS, GALNT16, GALNT6, GAPVD1, GAS2L1, GAS6, GATAD2B, GATD1, GBP5, GCK, GCLM, GCSAM, GFAP, GFER, GFI1, GFRA1, GFRA3, GGNBP2, GID8, GIMAP1, GIT2, GJA4, GJA5, GJB3, GLTPD2, GLYCTK, GNA12, GNAL, GNAO1, GNE, GNPNAT1, GOLGB1, GOPC, GOSR2, GOT2, GP2, GPAM, GPC1, GPIHBP1, GPR12, GPR132, GPR137B, GPR155, GPR17, GPT2, GRAMD4, GRHL3, GRIA4, GRIK5, GRIN1, GRIN2D, GRIN3B, GRIPAP1, GRM4, GRM6, GRPEL2, GSE1, GSG1L, GSTM4, GUSB, GZF1, H2BC21, HACD3, HAUS2, HBM, HCN2, HDAC4, HDAC7, HDDC3, HDGFL3, HEG1, HELZ2, HEMK2, HEPACAM, HES2, HEYL, HIC1, HIC2, HIF1AN, HIPK2, HLA-E, HLCS, HMGB1, HNF1B, HNRNPA3, HNRNPUL2, HOMER2, HOXA3, HOXB13, HOXB6, HOXC13, HOXC5, HOXD3, HPCAL1, HPN, HRK, HSD17B1, HSD3B1, HSDL1, HSPA12A, HSPA12B, HSPA4, HTR6, HTRA3, IBA57, ICA1L, ICE1, ICOSLG, IER2, IER5L, IFIT3, IFNK, IFT54, IGF1R, IGFBP5, IKBIP, IKZF1, IKZF4, IL18, IL1B, IL21R, IL27RA, IL4I1, ING5, INHBB, INPP5B, IPO5, IPO9, IPPK, IRF6, ISL1, ISLR2, ISY1, ITGA6, ITGAM, ITPK1, ITPKB, ITPKC, ITPRIP, IYD, IZUMO4, JAG2, JOSD2, JUND, KALRN, KANSL1L, KAT6A, KATNAL1, KBTBD11, KCNA1, KCNAB3, KCNE4, KCNG1, KCNH5, KCNH8, KCNIP3, KCNMB4, KCTD10, KCTD15, KCTD21, KDM2A, KDM4B, KDM6B, KIAA0319, KIAA0930, KIAA1614, KIF16B, KIF1A, KIF21B, KIF3C, KISS1, KITLG, KLHDC8A, KLHDC8B, KLHL27, KLHL28, KLHL7, KLK9, KNDC1, KPNA1, KRABD2, KRAS, KRT16, KRT6B, KRT71, KY, LAMC3, LARP4B, LASP1, LAT2, LAX1, LCLAT1, LCOR, LDB3, LDLR, LDLRAD4, LDOC1, LEMD2, LHFPL4, LIMCH1, LIME1, LIMK2, LIMS2, LIN28A, LIN54, LINGO1, LIPH, LONRF2, LPL, LRAT, LRATD2, LRFN1, LRFN2, LRP2BP, LRRC14, LRRC19, LRRC27, LRRC45, LRRC4B, LRRC56, LRRC8A, LTB, LTBP3, LUC7L3, LUZP1, LY9, LYPD1, LYRM7, MACROH2A2, MAFG, MAFK, MAGI1, MAGI2, MAGT1, MAML1, MAMLD1, MAP2K7, MAP3K9, MAP6, MAP7D1, MAPK12, MAPK8IP2, MAPK8IP3, MAPKAPK2, MAPRE3, MAPT, MARCHF6, MARK2, MARK4, MBD5, MBTPS1, MCM2, MDGA1, MDN1, MECP2, MED10, MED15, MED18, MED24, MED9, MEGF6, MEPCE, METTL16, METTL8, MFAP5, MGAT3, MGLL, MICAL3, MID1, MIDEAS, MIDN, MINDY2, MKNK2, MKRN2, MLLT6, MMACHC, MMP19, MMP25, MOB3A, MOGAT3, MON1B, MORN4, MPND, MPP3, MPP4, MPP7, MPV17L, MPV17L2, MRE11, MRM1, MRO, MRPS14, MSC, MSL3, MSRB1, MSX1, MTARC1, MTG2, MTMR1, MTURN, MTX3, MUC4, MUC5B, MUL1, MVB12B, MXD3, MYBPH, MYH11, MYLK, MYLK2, MYO1H, MYRF, MYRIP, MYT1, N4BP3, NAA40, NAA50, NABP2, NAGA, NAIF1, NAP1L4, NAPG, NAPSA, NAT16, NAV1, NCBP1, NCBP3, NCK2, NCOA1, NCOR2, NDE1, NDST1, NECTIN1, NEK8, NEURL3, NEUROD2, NFIA, NFYA, NKAIN1, NKX2-2, NKX2-3, NKX3-1, NME3, NNAT, NOD1, NONO, NPDC1, NPPA, NPR1, NPRL3, NQO2, NR3C1, NR5A2, NRGN, NRP2, NSD2, NSG1, NSMF, NSUN5, NSUN7, NT5C3B, NTN1, NTRK2, NTSR2, NUB1, NUDCD1, NUDT1, NUDT13, NUDT15, NUDT21, NUMBL, NUP210, NUP62, NXN, NXPH3, OAS2, OGDH, OGG1, OLIG2, OPRD1, OPRL1, OR2L13, OR2L2, ORAI1, ORAI2, ORC6, OSBPL11, OSBPL5, OSBPL7, OSBPL9, OSCAR, OSR1, OTX1, OVOL2, OXER1, OXTR, P4HTM, PABPC1L2B, PACSIN2, PAK2, PAK4, PAPLN, PARP14, PAX3, PBLD, PCBP4, PCDH7, PCDHGA1, PCDHGA10, PCDHGA11, PCDHGA9, PCDHGB5, PCDHGB6, PCDHGB7, PCDHGC3, PCDHGC4, PCDHGC5, PCGF3, PCYOX1, PDE4C, PDE4DIP, PDIA6, PDLIM2, PDLIM4, PDP2, PDXK, PDYN, PEAK1, PEG10, PEMT, PFKFB3, PFKFB4, PFKL, PGAP3, PGBD5, PGK2, PGM2L1, PGPEP1, PHC2, PHLPP2, PHOX2B, PHTF2, PI4K2A, PI4KA, PIAS4, PIF1, PIM1, PIM3, PINK1, PIP4K2A, PIP4K2B, PITPNB, PITPNM1, PITPNM2, PITX1, PKNOX1, PLAT, PLCD3, PLCXD2, PLEK, PLEKHA2, PLEKHG4B, PLEKHJ1, PLIN4, PLPBP, PLXDC1, PLXNA2, PLXND1, PMEPA1, PNMA6A, PNMA8B, PNPLA2, PNPLA5, PODXL, PODXL2, POFUT2, POFUT3, POGK, POLD4, POLDIP3, POLH, POLR1G, POMT2, POPDC2, POR, POU3F1, POU4F3, PPARA, PPARD, PPARGC1A, PPFIA3, PPIA, PPM1F, PPP2R5D, PPP4R1, PPP4R3A, PPP6R1, PPTC7, PRDM13, PRDM16, PRELP, PRICKLE4, PRIMA1, PRKCB, PRKCSH, PRKRA, PRKRIP1, PRR18, PRRC2B, PRRG4, PRSS22, PRXL2B, PSAPL1, PSEN2, PTAFR, PTGER1, PTGER3, PTGES2, PTGIS, PTPN1, PTPN18, PTPN21, PTPRJ, PTPRN2, PTPRT, PUS7, PVR, PYCR1, PYGO2, PYHIN1, QSOX2, RAB11FIP5, RAB22A, RAB6A, RAB6B, RAB7A, RABGAP1, RAD51D, RADIL, RAG1, RAI1, RANGAP1, RAP2B, RAPGEF1, RAPGEF5, RASA3, RASAL2, RASGEF1A, RASL10A, RBFOX2, RBL2, RBM33, RBM38, RBPMS, RC3H1, RCOR1, RCOR3, REL, RELN, RELT, REPIN1, REPS2, RER1, RETN, REXO1, RFC2, RFLNB, RFX1, RFX2, RFX7, RGS1, RHBDL2, RHD, RHEB, RHOBTB2, RIC1, RIC8A, RICTOR, RIMKLB, RIN1, RLN2, RNF111, RNF166, RNF216, RNF38, RNF41, RNF7, RNF8, ROGDI, RPH3AL, RPL27A, RPRM, RPRML, RPS6KA2, RPS6KA3, RPS6KL1, RPUSD4, RRAD, RRBP1, RRP1, RRP1B, RS1, RTF1, RTKN, RTL10, RTL6, RUNX1, RUNX1T1, S100A7A, S1PR3, SACK1F, SACK1H, SAMD10, SAMD4A, SAMD4B, SAP30BP, SAPCD2, SART1, SASH1, SASH3, SAYSD1, SBK1, SCAP, SCARA3, SCARF1, SCARF2, SCD5, SCHIP1, SCN11A, SCN4B, SCN7A, SCNN1G, SCRT1, SCT, SCUBE3, SDF4, SEC14L2, SEC22A, SECTM1, SEMA3B, SEMA5B, SEMA6C, SENP5, SESN1, SETBP1, SETX, SFTPB, SGCB, SGIP1, SGTA, SH2D3A, SH2D5, SH3BGRL2, SH3BP2, SH3GL1, SH3GLB2, SH3RF3, SHF, SHISA5, SHMT2, SHOC1, SHOX2, SIPA1, SLA, SLAMF1, SLC11A1, SLC11A2, SLC12A7, SLC17A9, SLC22A5, SLC24A1, SLC25A12, SLC25A15, SLC25A25, SLC25A35, SLC25A45, SLC26A1, SLC2A13, SLC30A7, SLC30A8, SLC32A1, SLC35D4, SLC35E1, SLC36A1, SLC38A1, SLC43A3, SLC4A1, SLC4A4, SLC5A1, SLC66A1, SLC66A2, SLC75A1, SLC7A5, SLC8A2, SLC9A3, SLITRK1, SMARCC2, SMC1A, SMCR8, SMG6, SMOC1, SMU1, SNAI3, SNAPC3, SNED1, SNPH, SNTA1, SOBP, SOHLH2, SOX12, SOX4, SOX7, SP1, SPACA4, SPACA7, SPATA2L, SPEF1, SPEN, SPMIP5, SPN, SPOCK2, SPON2, SPOUT1, SPRR2A, SPTB, SPTBN2, SPTLC2, SRCIN1, SRGAP2, SRSF2, SRSF7, SSH1, SSH2, SSTR1, ST3GAL2, ST6GAL1, ST7L, STAG2, STARD8, STAT5B, STEAP3, STK11, STK25, STMN4, STPG1, STPG4, STUM, SUCLG1, SUFU, SURF4, SYN2, SYS1, SYT11, SYT15, TACR1, TAF12, TAF5L, TAF8, TAF9B, TAFA5, TAL1, TAP1, TAP2, TAPBP, TARBP2, TBC1D15, TBC1D16, TBC1D5, TBL2, TBP, TECPR2, TENM2, TENT4B, TENT5B, TFEB, THBD, THEMIS2, THOC5, THRAP3, THUMPD1, TIMELESS, TIMM50, TINAGL1, TIRAP, TLCD3A, TLE5, TLX2, TMC7, TMC8, TMCO4, TMEM106A, TMEM107, TMEM109, TMEM121, TMEM125, TMEM132D, TMEM134, TMEM156, TMEM192, TMEM250, TMEM42, TMEM45B, TMEM70, TMOD1, TNFAIP1, TNFSF15, TNRC6B, TNRC6C, TOR2A, TOR4A, TOX, TP73, TPPP, TPRG1L, TRAF3, TRAF5, TRAF7, TRAFD1, TRAM2, TRARG1, TREML2, TRIB2, TRIM38, TRIM50, TRIM54, TRIM56, TRIM62, TRIM65, TRIM8, TRMT44, TRMT5, TRMT61A, TSGA10, TSN, TSPAN14, TSPYL2, TSR1, TSR3, TSTD2, TTC3, TULP4, TWIST2, TWSG1, TXNDC15, UBA52, UBE3B, UBN1, UBOX5, UBR3, UBXN4, UFSP2, UHMK1, ULK2, UMODL1, UNC119B, UNC5CL, UPF1, UQCC1, URGCP, USP15, USP20, USP22, USP24, VAMP3, VAV1, VAV2, VEGFA, VEZF1, VGLL3, VIM, VPS13A, VPS13D, VPS26A, VPS39, VPS53, VSIG1, VWA1, WAC, WASF2, WASHC4, WDFY2, WDR1, WDR26, WDR37, WDR59, WDR62, WNT6, WRNIP1, WTAP, WTIP, WWC3, WWOX, WWP2, XCR1, XKR4, XPR1, XRCC3, XRN1, YBX2, YEATS4, YJU2, YKT6, YPEL1, ZBTB12, ZBTB40, ZBTB45, ZBTB46, ZBTB47, ZBTB7B, ZC3H18, ZC3H3, ZCCHC14, ZCWPW1, ZDHHC15, ZER1, ZFHX3, ZFHX4, ZFP36L2, ZFP41, ZFP91, ZHX3, ZIC2, ZIC4, ZKSCAN1, ZKSCAN2, ZMAT3, ZMIZ1, ZMYM3, ZMYM6, ZNF185, ZNF280B, ZNF319, ZNF346, ZNF395, ZNF407, ZNF44, ZNF444, ZNF461, ZNF512B, ZNF529, ZNF556, ZNF557, ZNF629, ZNF667, ZNF696, ZNF704, ZNF747, ZNF766, ZNF784, ZNFX1, ZNRF1, ZNRF2, ZXDC
Column: 1471-2164-14-184-S4.xls-miR-191-5p_targets-FRAT1

Paper: PMC3610249 (part 1 of 3)
